Paper: PMC13683460
Source: Rummagene, which extracts columns of genes from supplementary tables. Genes are given as human symbols even where the study used another organism, and not in the table's order.

Column: mmc2.xlsx-Table_S6-Unnamed_1
Genes (1398): KIF22, OXCT1, EIF4G1, GFM2, CLASP2, SMARCA4, RMI1, RRN3, WIZ, NUSAP1, SNW1, PSMD4, C1orf35, SEPTIN2, MED4, UBA1, RPS27A, CCNH, ZNF644, NONO, ZRANB1, YTHDC1, DHX16, TESK2, CTDSPL2, DLD, ZC3H14, PRKRIP1, CPSF3, PLK1, EIF4EBP1, PCBP1, DNAJC17, GATAD2B, SRSF6, SMN1, H3C1, TBC1D13, NEXN, SRP14, HDIP1, CDK12, ATP5PO, YWHAH, NOP14, GMNN, PNKP, SURF6, RPS8, SMC3, SHMT2, NOP9, PCLAF, ZMAT2, USP7, AFG3L2, AFDN, POLA2, TBL3, PPFIA1, MED6, TRMT1, GGCX, EIF5A, ZNF207, CNN3, SETD2, PPP1CB, EMD, CCNK, H2BC18, ARPIN, PPP1R14C, RECQL5, PLS3, NEFL, USP19, EEF2, SPIN3, H2BC5, SMC4, ARFGAP1, DLG3, CACYBP, ZNF174, RDX, MOB3A, TIMELESS, PPME1, BMS1, BUD23, CBL, SMARCAD1, PPP1R2, MORC2, HNRNPC, GPATCH1, SOD2, THUMPD2, AHCYL2, NFIC, SELENOH, RPS9, OR4Q3, RAI1, DDX18, PHF20L1, CDC37, PKN2, RBM25, SRBD1, MLH1, HMG20A, GTF3C2, SF3A3, MAP2K7, TFIP11, PARN, SIRPA, PHLDB2, HNRNPUL2, H1-0, ALYREF, HDGFL2, THOC2, CFDP1, IGHMBP2, CBFB, PUM3, WBP4, FANCI, WAPL, H2AX, KIAA1143, PSPC1, MAP4, BRIX1, MDC1, MORF4L2, ARL6IP4, ARHGAP5, GMPR2, RPL35, POLR1G, C1QBP, GAPDH, CPSF1, MTA3, RPS19, RRP8, RPS10, YY1, NIPBL, GLS, HDAC1, CHRAC1, NAB2, RBM14, RPL5, TMA16, SIN3A, WDHD1, ALDOA, CHMP5, SEPTIN9, HNRNPL, UTRN, RBM20, DIDO1, TOX4, ZMYM3, CCNT1, AKAP12, HADHA, PBK, PCMT1, PRPF6, CASZ1, SF3B2, PCNA, DDX27, FNBP4, PHIP, CCDC71, NOP56, BAG6, SLTM, RAD17, KHSRP, EAF1, BTAF1, RPL11, ICE2, H2AC11, KARS1, ATP5F1B, DNAJC8, PAK1IP1, CCDC124, UBXN1, KIF4A, LZTS2, HEATR1, SRRM1, GOT2, STOML2, ELAVL1, BRD3, ZBTB7B, HMGCL, STAT6, NOPCHAP1, C9orf78, ATF2, HDGF, PRP4K, NUDT21, NUFIP1, ZC3H4, PBRM1, PPIA, RBM15, OTUD7B, SMARCC1, NPM1, UTP25, DDX17, SNRPE, ETFA, ABCF1, DDA1, LSM14A, PHF2, SSB, TICRR, NSD3, C19orf53, DHX36, HIBCH, QRICH1, KDM4A, H3C15, UTP11, SNRNP27, MYBBP1A, AFF4, FSAF1, SERBP1, SMARCAL1, NSD2, EIF4A3, ZNF281, ESF1, PNPT1, ORC2, MASTL, PRPF8, SARS2, PML, STIM1, NBN, BRD2, ZRANB2, RAD21, EED, RPL14, SNRPB2, MDN1, DTD1, ZC3H15, NUP133, SEPTIN5, TRIR, NUP50, SMC5, ZCCHC8, MB21D2, HTATSF1, ILF3, PRRC2C, DDB1, STAT1, ORC4, FANCD2, RPS23, HAGH, TBCB, ZNF462, TXNL4A, LASP1, TAF3, ATP6V1G1, TCOF1, AGFG1, MAGOHB, PPIL2, SAFB, OCLN, RPA1, RIF1, MEAF6, CREB1, PHF6, FH, HNRNPK, CHD4, EML4, INTS12, ZHX3, PRDM2, SPART, TTLL12, KCTD16, TXNDC9, PTMS, LIMD2, SAMHD1, C19orf47, HMGA2, ZC3H18, CSNK2B, POLD4, PRKDC, HAT1, MVD, CDV3, SDAD1, PPP1R11, NCOA6, RPL24, ATP5IF1, RIOX2, RPL36, BPTF, FAIM, ZNF318, AHSA1, HDAC2, KPNA6, ELOF1, TP53I11, EXOSC10, RPL27, AIMP1, POLR2A, IWS1, BCLAF1, COPS7B, VPS72, MACROH2A1, DNAJA3, HSPA9, UPF1, EBNA1BP2, KIFC1, INIP, HDLBP, ALKBH3, RALY, AHCTF1, RPL29, SUGP1, SLU7, H2BC26, SNRPA1, RPS3A, USP1, RPL7L1, CBX2, ZNF830, ZNF326, CPSF6, ARPC5, GTSE1, EBAG9, TDP1, LARP1, TAF6L, TAF2, PDLIM5, EEF1G, HYCC1, RCOR1, HUWE1, OBI1, SH3GL1, PRPF4, NCAPH, EHMT2, PHAX, RPS20, ERCC6, PMPCB, DNMT1, RPL10, ARFIP2, SYNE2, RRP12, GTF2F1, SETDB1, WRNIP1, SETX, EIF4H, STMN2, WDR74, NRGN, PWWP2A, BRD4, EIF2S2, ANAPC16, DBT, HELLS, ATXN2L, AGGF1, MECP2, DBNL, RREB1, ARFGAP2, EIF3A, DHX15, SLC25A6, DLGAP4, FKBP5, SLC25A3, REXO1, SMCHD1, ATRX, H2BC12, VIRMA, GATB, WDR43, OAT, FBF1, PPWD1, CUEDC2, STT3B, PTCD3, MSL1, CUL3, UTP14A, USP48, RPL22, USP10, DHX9, ERF, NASP, ZNF148, MPHOSPH10, MCRS1, MAPK13, SYMPK, PWP2, GIPC1, UBTF, HMGB3, DUS3L, TSSC4, ABCF3, RTF1, EDC3, BAZ1A, H1-10, DCAF1, CDK7, EIF3G, GTPBP1, HSPE1, MATR3, SCNM1, ASPSCR1, PATZ1, RBM17, SLC4A1AP, CUL1, SERF2, SUZ12, PTRHD1, NUCKS1, ZFP91, PHF5A, PSMD9, SATB2, MACROD1, PPP2R5E, STAG1, PAPOLA, PRRC2B, THUMPD1, DDX52, SLX4, RPS6KB1, HADH, ZNF384, DHX37, FER, TOP2A, KRR1, AK4, RBBP7, RANBP1, IRF2BP2, MTREX, CHMP1A, GPATCH11, CNP, WBP11, TUFM, LUC7L, MSH2, THAP12, ATG12, EEF1A1, GABPA, DDX1, AIF1L, OGFR, WDR45B, RB1, TLE1, GIGYF2, RPS7, CFL2, RSF1, OTUD3, CHAF1B, UBE2S, CDK13, WRN, NVL, SEC63, NKIRAS2, EIF4G2, STRN, ACSF2, KPNA4, HSP90B1, ALKBH5, MRPL47, NUP153, ZBTB4, HMGN2, PAGR1, SUPT16H, CTCF, STEEP1, RTTN, RNASEH2B, SLBP, GTF3C1, THAP4, ACADVL, RPP30, DDX31, LARP7, SART3, CUL4B, ATXN3, TERF2IP, LDHB, STARD13, TMLHE, DDX47, RFC1, SARNP, TOP1, INTS15, TOP2B, SET, DDX46, EP400, CWC27, DIMT1, HNRNPM, HNRNPDL, CALD1, MEN1, IRF2BP1, INCENP, APC2, ZBTB7A, LUZP1, ABRAXAS1, MED1, SETD3, TES, FMC1, TCF19, DBR1, VRK1, KDM2B, UTP20, MCU, EHMT1, SAP30BP, PPP4R3A, USP13, RPS14, RCC1, H1-2, CKAP2L, MAP2K4, FAM50A, CCDC117, SART1, ZNF740, PDCD4, HSPA4, CHTOP, UNC119B, KPNA1, HNRNPD, SENP6, KIN, JPH2, NAMPT, CAST, RPSA, UTP3, PDHA1, RTEL1, TMPO, BBS9, LRPPRC, CZIB, RPAP2, MKI67, PUS1, PPP1CC, LIG3, CHMP2B, RBBP6, HEATR3, ACLY, GINS3, ZFHX4, PAN2, CAPZA1, RTF2, ZMYM4, DDX10, HIC2, HSPD1, CCT5, PABIR1, KMT2B, RPS3, RBBP4, ZNF639, DDX41, PRMT5, SPEN, DFFA, ZYX, PDLIM1, YEATS2, PPP2R5D, CHMP4B, RPS11, XRCC4, RPL30, MBD2, EXOC1, NECAP1, BBX, C1orf174, VIM, JMJD1C, GPKOW, HINT1, ETFB, PES1, HMGB1, SS18, LIG1, TSLIG2, CCDC82, RABL6, HMBS, INO80B, MFAP1, CIAPIN1, H2BC21, FHL1, STIP1, KAT7, METTL16, TRMT10A, ZNF217, ZNF787, FKBP3, SAP30, SF3A2, ZNF280C, NOSIP, CEP170, CARHSP1, FTSJ3, TARDBP, BCL6, HNRNPAB, RCC2, MCM3, CTTN, NNT, ENSA, XPO5, ZNF609, CHAF1A, MYH9, GPI, CPNE1, YAP1, PRPF38B, MTA1, TRA2A, EIF5B, H1-3, CTDP1, PPA2, ZFR, CHMP2A, ARPC2, FUS, CHLSN, CWC22, ZC3HC1, ABCF2, HNRNPA2B1, CYCS, MSH6, DDX24, HNRNPU, PHF10, NOLC1, SFMBT1, PTPN2, OGT, S100A10, MYBL2, ARID2, ZC3H8, DNTTIP2, NIFK, BUB1B, CHMP1B, ARPP19, TRIM28, VPS33B, G3BP1, LMNA, TASP1, LEMD3, LPP, SF3B1, EIF3D, API5, ACO2, DDB2, ECHDC1, ATP6V1E1, RPRD2, NIPSNAP3A, AKAP8L, PPIL4, NUCLEOLIN, DRAP1, RSRC2, DUT, KIF5B, SCAF1, LIN54, SENP3, ZNF804B, PAXX, JADE3, XRCC1, RBM28, CHD8, ANXA1, CDKN2AIP, GLUD1, MBD1, GTF2H1, RECQL, CCT8, NOP58, TP53, SON, PLRG1, KHDRBS1, OTUD5, WDR70, KPNA5, MSL3B, GRPEL1, NFIA, SCML2, RRP15, GNL3, CS, RANBP2, TRAP1, DGCR8, ATP5F1A, CEP131, DUS1L, CALU, POGZ, CKS2, RPL13, TBC1D24, ZNF687, ZBTB10, CDK3, TLN1, NFYA, WDR4, H3-3A, KRI1, MRPL39, HMOX2, POLE4, GTF3C5, NKAP, MYL6B, BAZ1B, RCOR3, H2BC4, FAM169A, ZNF592, RNMT, PPIF, PRDX3, H1-1, CCT4, PHC2, HNRNPA0, RPL3, PAPOLG, C3, RPL21, WDR46, H2BC13, SFPQ, APEX1, PHB1, PARVB, NCBP3, RBM22, SSRP1, POLA1, PARG, THRAP3, PPAN, LYSMD3, CKAP5, DHX38, FAM133B, ZNF516, RBM6, GEMIN5, SINHCAF, H4C1, LIMA1, BRPF1, LMNB2, UHRF1, RCOR2, MBD3, NOL6, RPL28, HSPA8, MED27, SUDS3, PPM1G, PPP1CA, NCBP2, NCOR2, SUGP2, DLAT, PQBP1, RPL27A, SIN3B, DMD, ENO1, PAXIP1, XAB2, PRPF31, MAGED1, CSRP1, TASOR, PSME4, HNRNPA1, PSMA1, HSPA1A, SRSF4, RAN, PAPSS1, PRR15, RRP1B, DDX39A, ECI1, ACOT9, SAE1, CBX5, GTF2E2, GTF3C4, KPNA2, WNK1, SNX6, MNAT1, RPS4X, CENPV, AP2A1, ARID4B, RACGAP1, RPS25, KDM3B, CDC73, AHNAK, CFAP20, XRCC5, REXO2, ECI2, RPL7A, ALDH9A1, ZMYND8, CC2D1A, CBX3, PCNP, NFX1, FLYWCH2, BLM, TP53BP1, RPL31, DEK, PLIN3, RPS21, SUB1, UIMC1, RPL23A, TAGLN2, IK, PSMA8, UBE2M, CDK9, UBXN7, PRCC, RPL18A, TTC33, UBE2V2, U2SURP, AATF, SRSF5, OCIAD1, UBE2K, DIS3, EPB41L2, COIL, CWC15, AASDH, SMARCD1, NCK2, PPP2R5C, HYDIN, ADNP, GPALPP1, RBBP5, CHAMP1, KAT6A, HEXIM1, LDHA, ZNF512, ALG9, GPATCH8, ABITRAM, ATF1, TRMT6, FOXK2, LCORL, SDHA, CAVIN1, RSL1D1, CREBBP, ANKRD11, BLNK, SNRNP200, ZNF638, KIF23, NELFE, BRCA1, CDC5L, N4BP1, TLE3, NCK1, E2F6, SUPT5H, HMGN4, PAICS, XRCC6, HSPA6, ELOA, POLD1, ZNF608, CDCA2, S100A11, SCAF11, EDF1, SPAG7, STK33, CCT3, ARHGEF17, PYROXD1, EPC2, RBM34, EIF1AD, SMARCC2, WDR12, TTC12, H2AZ1, KHDC4, TCF25, GTF2I, DAXX, C1orf52, NCAPG, EIF5, SMARCA5, HMGN1, AHCY, TOM1L1, RPS6KA4, NUFIP2, PHF21A, HMGA1, ADAR, ACAA2, SHROOM2, CFL1, TEX10, DNAJB1, PDS5A, H1-4, CLINT1, NELFA, CORO1B, PSMD3, RPP38, ZNF706, SNCA, SLC25A4, CMTR1, DR1, MRE11, CCDC137, MTHFD2, MAPRE3, HMG20B, VCPIP1, JPT1, NCBP1, TERF2, TP73, DDX5, BCOR, RANBP3, SF3A1, PFKP, NDUFV3, IARS2, DDX42, PHB2, AHCYL1, KDM2A, SLC25A5, AUH, CCT2, RBM33, TRIM33, SRRM2, ECT2, DDX39B, ZZZ3, ZMYM2, PDS5B, C1orf198, EIF3E, SUCLG2, IDH2, TADA3, MEPCE, NOL11, SLC27A4, NAT10, F2, FIP1L1, APIP, GPN1, DDHD1, SF1, PAWR, LYAR, ZNF512B, CD2BP2, PDLIM3, ANXA2, USP22, INTS10, MACROH2A2, NACC1, GLRA1, DPF2, SRSF10, RBMX, FEN1, XPC, SMARCA2, EIF2B3, SPECC1L, WAC, SAFB2, GATAD2A, NSFL1C, HP1BP3, TMA7, NCAPH2, ALDH18A1, HCFC1, PNN, MRPS28, SNRNP40, PARP1, NCAPD3, EIF4A1, BEND3, KIF2A, HLTF, TUT1, CHERP, DSP, ESRRA, FUBP1, UBE2T, YARS1, ZBTB34, POC5, LRRC40, MPHOSPH6, KDM1A, MYO6, PSMD1, NCOR1, INTS4, RSBN1L, GSE1, SRCAP, GNL3L, PELP1, TSNAX, RAD51AP1, KIF20B, MECR, SUCLA2, PGAM1, TRRAP, PCBP2, PCF11, CUL4A, MRTO4, TSR1, UQCRC2, IRF2, PRR3, TK1, NKRF, BRMS1L, NUDC, MKRN2, CDC40, CDYL, ZC3H11A, GTF2F2, PRORP, RPL10A, RPL9, NEBL, POLD2, CSRP2, BAZ2A, PHC1, FAM76B, RNF113A, CCDC59, PCGF1, NUMA1, ZNF800, PMS2, RPL7, VCP, SPIN1, NHLRC2, H2AC1, SRSF12, ARID3B, WDR33, EMSY, PSIP1, LSM12, CIC, DKC1, POLD3, RNF114, CHD7, SH3GLB1, BUD31, DCUN1D5, TEFM, PPIG, PDCD5, EIF1AX, ATP5PD, ABT1, HNRNPF, ILKAP, MORF4L1, ZNF618, KRT18, ME2, TRPS1, PA2G4, RTKN, FRG1, RPS6, SNF8, TCF3, RBM26, PRDX1, HSPA4L, UBN1, NOL7, ATRIP, NUP214, DDX21, PTBP1, EYA3, RYBP, MCEE, KMT2E, CRIPT, PDAP1, RPL19, SRSF3, PFDN2, UTP18, PSME3IP1, EEA1, PDCL3, BTF3, TMSB10, ARFIP1, MTHFD1L, POM121, LRRC41, MAGED2, SSBP1, UBE2E3, CCDC86, CNN2, CANX, SEC61B, MMAB, CEP290, RRS1, NSUN2, DOT1L, NUP98, BOD1L1, CSDE1, ELAC2, RBM39, NCKAP1, METTL1, PTPN11, DDX3X, FKBP4, MRGBP, APBB1, CSTF3, EIF3I, TPR, UBE2E2, THYN1, NSMCE4A, ATF7IP, CAPZB, DDX23, ZFAND6, ATPAF1, THOC5, MTA2, HNRNPR, SREK1, RBM27, CMAS, MRPL12, NACA, TCF20, MDH2, PCYT1A, RBM10, HSP90AA1, TIMM44, PCOLCE2, AGFG2, ACIN1, DYSF, ACAT1, NDUFAF7, ARL14EP, HMGB2, STK38L, EIF3J, UBE2E1, FBXO45, XRN1, TPX2, JPT2, UNC45A, NOC3L, STRN3, SLC6A7, PHF3, PUF60, MPHOSPH8, YWHAZ, RFX5, EIF3CL, PACS1, BCL9, ARID3A, RNF40, ACOT13, MAPRE1, ARL3, H2BC15, RPL17, PHC3, LRRC59, NOP2, BAG2, FABP5, ASXL2, CRNKL1, SMARCA1, ARID1A, HIRIP3, ANLN, HSP90AB1, SUMO2, MIDEAS, GNL2, TLK2, NOL8, PHF23, ARMC1, AURKA, NDUFAF4, ORC3, COPS7A, RPL4, HADHB, HMGN3, MRPL44, CLASRP, NSRP1, RNF169, SNRPA, SMNDC1, QSER1, HNRNPH1, ERCC3, DCPS, PRPF3, CRTC3, EPB41L3, UHRF2, TAGLN, OSBPL8, KIF2C, CHD1, STMN1, SNX9, PARD3, TRIP12, RNGTT, PIN4, TRA2B, RPL34
